Paper: PMC10734178
Source: Rummagene, which extracts columns of genes from supplementary tables. Genes are given as human symbols even where the study used another organism, and not in the table's order.

Column: 12711_2023_868_MOESM3_ESM.xlsx-s1-Unnamed_4
Caption: As mentioned above, LEG4 was used for the association analyses. In total, 12, 1**3**  Additional file 3: Table S1. Candidate genes for the four heat stress (HS) time-periods. Table S2. Kyoto Encyclopedia of Genes and Genomes (KEGG) pathways including the candidate genes identified for the four heat stress (HS) time-periods. Table S3. Gene Ontology (GO) terms including the candidate genes identified for the four heat stress (HS) time-periods. Table S4. Gene Ontology (GO) terms including the candidate genes identified for the three environmental gradient (EG) classes. Table S5. Candidate genes for the three environmental gradient (EG) classes
Genes (111): CALCR, SEC61A2, PLAGL2, ASXL1, ARF3, TM9SF4, GRN, FZD2, UPF2, RAB3IL1, PSMB3, CDK6, MYLK2, HOXB6, KIF3B, ALOX5AP, HIGD1B, ARHGAP23, RUNDC3A, HOXB7, CAMK1D, GPR179, TTLL6, ITGA2B, SNF8, EFTUD2, ADCY6, NADK2, PEPD, SLC5A1, CACNB3, UBE2Z, ATP5MC1, DEPDC5, GIP, HOXB13, KATNAL1, C12orf75, SOCS7, IGF2BP1, GNGT1, MRPL45, FAM171A2, GPATCH8, SLC4A1, SDK1, HCK, CCDC43, MEIOC, CDC123, GRID2, PCGF2, FKBP11, HOXB4, PDRG1, XKR7, KBTBD2, CCM2L, HOXB5, GJC1, AVL9, KCTD15, WNT1, TTLL9, PISD, DUSP15, ADAM11, USPL1, FSTL5, FOXS1, SLC5A4, HEPACAM2, NUDT5, FKBP9, EPOP, HOXB8, BEST1, ZFAT, RND1, MLLT6, DRC2, DHTKD1, SLC25A39, WNT10B, PIP4K2B, CISD3, YWHAH, PRKAG1, DDX23, DDN, SLC1A3, PDE1C, DHH, CALCOCO2, NT5C3A, PRR14L, SAMD9, SRCIN1, HOXB9, RANBP3L, CHST8, DBF4B, POFUT1, VPS50, CCNT1, INCENP, FADS3, RHEBL1, RP9, SPMIP11, CEBPG

Column: 12711_2023_868_MOESM3_ESM.xlsx-s5-Unnamed_4
Genes (109): PLA2G1B, SPPL3, FKBP9, ACADS, FADS3, ANKRD13A, CDH10, SMOC2, PDRG1, UNC119B, TMEM116, BEST1, BICDL1, CHST8, FSTL5, SNF8, ALDH2, RAB3IL1, HCK, HOXB6, MYLK2, GIT2, PARK7, SLC5A1, PLAGL2, HNF1A, RP9, RNF10, YWHAH, TRAFD1, HOXB3, GRID2, HECTD4, GCN1, CAMTA1, ERRFI1, SEC61A2, PISD, HOXB1, NT5C3A, C12orf43, RANBP3L, CDC123, HOXB9, BCAR3, KCTD15, RPLP0, ATP5MC1, TM9SF4, XKR7, CALCOCO2, MSI1, RAB35, AVL9, TTLL9, NADK2, C12orf76, MLEC, FNBP1L, CAMK1D, FOXS1, SRSF9, UTS2, DYNLL1, IGF2BP1, OASL, RPL6, KIF3B, ERP29, CCM2L, MAPKAPK5, GIP, HOXB5, PEPD, SLC5A4, GATC, TNFRSF9, CABP1, CEBPG, DEPDC5, TTLL6, HOXB7, USPL1, UBE2Z, NUDT5, HOXB2, POP5, ZFAT, GLTP, PDE1C, KCNH8, HOXB4, COQ5, SIRT4, DUSP15, POFUT1, HOXB8, KATNAL1, INCENP, SDK1, NAA25, PRR14L, KBTBD2, COX6A1, HOXB13, PTPN11, ALOX5AP, PXN, ASXL1
